Paper: PMC8660633
Gene lists read by software from the paper's tables and supplementary files (Rummagene). Names were converted to human gene symbols, whatever the organism studied; row order is not kept.

Column: 41388_2021_1838_MOESM2_ESM.doc-2-Gene_name
Caption: higher risk of cancer-related death by univariate Cox regression analysis (relative risk (RR) = **1**  Supplementary tables
Genes (5): CUL4A, DDX46, DNM2, NNMT, UGDH
